Source: Rummagene, which extracts columns of genes from supplementary tables. Genes are given as human symbols even where the study used another organism, and not in the table's order.

Genes (53): FCN2 CA3 TMEM139 SLAMF8 AMN AACS ELOVL6 SLC27A2 CRYAB NPR3 TNMD TRDN SCD RORB SCGN GDA SLC16A10 VLDLR PRLR NPC1L1 MOGAT1 SRPX2 THBS1 KCNA4 UCHL1 LEP IGSF21 GPAT3 MMP9 RORC ARPP21 HSPB7 EGFL6 TOX3 HSD11B1 FASN APOC1 EMILIN3 CFAP221 RNF175 RIMBP2 NECAB1 AGT RANBP3L LRP1B CSMD1 STC2 CCND1 TTC36 P2RX6 COL6A6 ADRB3 CAPN6
Column: nqz144.nxml--Unnamed_0
Caption: (Supplemental Table 5). Consistently, by zooming in on the specific top differentially expressed genes (**Table 2**)  List of genes differentially expressed in adipose tissue at baseline from CT (n = 30) compared with control (n = 30) individuals at baseline1SymbolEGFL6GDANECAB1MMP9NPR3SCGNLEPUCHL1KCNA4CSMD1STC2ARPP21THBS1CFAP221TNMDSLAMF8TRDNTMEM139P2RX6CCND1RANBP3LCRYABFCGBPADRB3SRPX2HSPB7HSD11B1VLDLRCAPN6FASNCOL6A6EMILIN3AACSAMNSLC16A10RIMBP2EYA1SCDMOGAT1LRP1BAPOC1SLC27A2PRLRRORBGPAT3CA3AGTRORCRNF175ELOVL6FCN2NPC1L1TOX3TTC36

Paper: PMC6736451
